Source: Rummagene, which extracts columns of genes from supplementary tables. Genes are given as human symbols even where the study used another organism, and not in the table's order.

Genes (11): COL1A1, COL6A1, FN1, COL6A3, FBLN2, VTN, THBS1, FBN1, TNC, COL6A2, COL1A2
Column: BJD-179-381.nxml--Protein_symbol
Caption: number of different proteins with the maximum protein mass of 50 kDa. In total, 1**2**  Mass spectrometry data of extracellular matrices (ECM) for each fibroblast subtypePLGS scoreaFN1COL1A1COL1A2COL6A1COL6A2COL6A3TNCTHBS1FBLN2VTNFBN1EMIL1Total peptide intensityd

Paper: PMC6175479
